Gene lists read by software from the paper's tables and supplementary files (Rummagene). Names were converted to human gene symbols, whatever the organism studied; row order is not kept.

Genes (6): C2, C3, C4A, C5, C6, C7
Column: polymers-15-04009.nxml--GC-MS_Identified_Compounds
Caption: **Table 3**  Major GC-MS-identified compounds with in vitro hormonal activitiesC1C2C3C4C5C6C7

Paper: PMC10574997
